Gene lists read by software from the paper's tables and supplementary files (Rummagene). Names were converted to human gene symbols, whatever the organism studied; row order is not kept.

Genes (5): DPYSL4, BLCAP, WDR37, STRN, RBBP5
Column: srep40377.nxml--Position
Caption: cutoff was defined as P < 0.05/6042 = 8.3 × 10−6. As shown in **Table 4**  Most significant CpG site associated with each AF GWAS locusFAM109ASYNPO2LSYNE2HCN4CAV2CAND2NEURL1KCNN3TBX5FANCCPRRX1PITX2ZFHX3PKIB

Genes (5): ZMYND11, RPN2, DPYSL4, STRN, PLEKHA6
Column: srep40377.nxml--CpG_site

Genes (14): KCNN3, TBX5, HCN4, PITX2, CAV1, GJA1, AOPEP, SYNPO2L, PRRX1, NEURL1, ZFHX3, CUX2, CAND2, SYNE2
Column: srep40377.nxml--Cloest_gene_to_AF_SNP

Genes (14): CAV2, PRRX1, ZFHX3, KCNN3, PITX2, FANCC, CAND2, HCN4, TBX5, NEURL1, SYNE2, SYNPO2L, PKIB, PHETA1
Column: srep40377.nxml--Closest_gene_to_CpG_site

Paper: PMC5220313
